Paper: PMC5979485
Source: Rummagene, which extracts columns of genes from supplementary tables. Genes are given as human symbols even where the study used another organism, and not in the table's order.

Column: ijms-19-01087.nxml--Transporters
Genes (5): SLC4A4, SLC4A1, SLC9A3, FUT1, SLC12A3
